Gene lists read by software from the paper's tables and supplementary files (Rummagene). Names were converted to human gene symbols, whatever the organism studied; row order is not kept.

Genes (65): AP4M1, B3GNT9, B4GALT1, BACE2, BDKRB2, BET1, BGN, BMP1, C1GALT1C1, CD14, CHID1, CHPF, CHPF2, CLEC18B, CTSL, EXT2, FAM114A1, FAM20A, FAM20C, FMOD, GAL3ST4, GALNT2, GLA, GLB1, GLT8D1, GPC4, GRN, HSPG2, HYAL2, IFNGR2, ITGA5, KDELR2, LGR6, LITAF, LMAN2, LPCAT1, MMP11, MMP14, MUC1, NDRG2, NOD2, P3H2, PDGFA, PLA2G5, PLOD3, RAB20, RAB34, RGS19, SDC1, SECTM1, SERPINA1, SIPA1, SLC16A13, SLC35C1, ST8SIA4, SULF1, TGFBI, TICAM2, TLR2, TMED9, TMEM115, UNC93B1, VAMP5, ZDHHC12, ZDHHC4
Column: j_med-2026-1479_suppl_004.xlsx-Sheet1-site

Genes (5): CD14, FMOD, KDELR2, LGR6, SLC16A13
Column: j_med-2026-1479_suppl_005.xlsx-Sheet1-site

Paper: PMC13552814
